Paper: PMC12532041 (part 7 of 7)
Source: Rummagene, which extracts columns of genes from supplementary tables. Genes are given as human symbols even where the study used another organism, and not in the table's order.

Column: NIHMS2113445-supplement-9.xlsx-Table_S13_Aging-Unnamed_37
Genes (81): TMEM79, TRIM2, PTGER3, ZNF397, ZFY, NBPF26, MBTPS2, LY6G5C, OBSL1, F2RL3, DNAJA4, WDR53, TNFAIP3, ANKRD50, SEC61A2, PDP1, EPB42, FIGN, ARHGAP31, FAM110D, ZCCHC24, TMEM156, RDH10, ANGPTL6, PWP2, B4GAT1, NR4A1, ANKRD9, SLC26A6, FN3K, RASSF4, RPIA, HES1, RET, CITED4, C16orf46, RGS1, MEGF8, MMP2, MTFP1, COX16, HNMT, MTG2, ZER1, RHCE, ERCC5, SPINK4, TRIM7, ID1, KRABD1, NCKAP1, EGLN3, DCAKD, ACAD11, COL6A2, UBE2D4, NUP62CL, PPM1H, TRAPPC13, SEL1L3, SLC9A1, ZNF761, METRNL, MORN3, VPREB1, NT5DC2, GBA2, GPM6B, RNF208, SERPINE1, FGD5, ZNF703, ZC3H12B, BMP3, PLCXD1, ATF1, MFSD11, AP3S2, DNAJC28, C5AR1, RHD

Column: NIHMS2113445-supplement-9.xlsx-Table_S13_Aging-Unnamed_38
Genes (60): SWT1, SLC22A10, OTUD7B, CALCRL, EGR1, RHBDD2, GZMK, DENND6B, RAB20, TMEM182, SH2D2A, GTF3C1, ARL15, C20orf203, SDR42E1, CD72, FOSL1, SLC25A32, CSAD, PDE4B, DVL1, MAST1, C12orf60, VAV1, S100A9, KIF18A, IL13RA1, C3AR1, NAV1, ABHD11, DEGS2, DPF1, BEX1, PRSS23, ZNF267, ANKRD9, PSMD9, TCL1A, CDA, SERTAD2, RANBP6, CD300C, HIVEP3, MDP1, RHOB, FHL1, RNF212, ICAM5, STX3, MEX3A, FBXW8, NLRP3, TMEM71, RGS16, FAM185A, TSPAN15, LMOD3, WDCP, VPS52, PKIB

Column: NIHMS2113445-supplement-9.xlsx-Table_S13_Aging-Unnamed_39
Genes (98): ZNF385D, RHAG, BHLHE41, CRIP2, OXTR, TNFRSF12A, GSTA4, MICAL2, LYPD6B, CCL3, KLHL32, RRAS2, PANO1, MST1, SPDYE3, RNASE1, FCN1, ANKHD1, FAM133A, ST6GALNAC6, TMEM231, TNFRSF10D, PRTN3, SGSM3, PIR, PROS1, FIGN, RELL1, CLECL1, KCNJ8, LILRA5, NEU4, RASL11B, KCNK12, MRPL53, C2orf81, SPHK2, RAPGEF6, LANCL3, FAM110B, HES1, FAM181B, TIMP3, ANKRD37, CAGE1, TSGA10IP, ARHGAP11B, PHLDB2, KCNJ3, MEIG1, SAPCD1, SLC44A5, GJB7, GRM6, TNK1, COL9A2, INO80B, CCL4L2, CRHBP, ZNF610, DIABLO, C10orf95, SPMIP6, UGT3A2, ZFP1, ABI3BP, PRH1, CCDC80, FBXO31, CCDC42, IER3, RCCD1, UFSP1, TNNI2, SPAG6, NHLRC1, AFAP1L1, CLDN7, FBLN2, PROK2, SLC7A7, PDLIM7, BBC3, PRSS23, DUSP8, CD19, GADD45G, RNASEH2A, FOXC1, NR4A2, AVIL, TBX6, KIAA0825, ASL, RIBC2, COL6A2, RAB12, PRKCD

Column: NIHMS2113445-supplement-9.xlsx-Table_S13_Aging-Unnamed_40
Genes (85): ALKBH6, HOMER1, ZNF250, PIK3IP1, CPEB3, CCR1, FURIN, ST6GAL2, NT5C2, IGLON5, FIGN, MT1E, ERLN, UBAP1L, ZNF746, DUSP19, TMSB4Y, HSF5, HS3ST1, CRTAM, LTK, GLYATL2, CFAP70, DEGS2, ANGPT1, FAM50B, PRKAG2, CTSE, FRAT1, UNC5B, CYGB, HEMGN, NR4A3, NR4A1, RAB7B, LRRC20, CD1D, MCEMP1, TC2N, PHKG1, KRT1, CLEC1B, MRPL38, DDX3Y, KLHL2, MAP3K10, C5AR1, RWDD3, NHERF2, RASD1, CLEC5A, ASB3, MTSS1, MST1, TANGO6, OAS1, ANKRD65, RGS1, CCR7, FBXL18, CEP19, C19orf73, PRDM16, LILRB3, MCF2L2, EEF1AKMT3, DHX37, FAM227A, LDOC1, ASMTL, RGMA, ATP7B, SH2D2A, QPCT, FKRP, RNF19B, ESAM, MAFF, ZNF140, CA2, HAUS7, MLF1, SMG8, RNF212, UNC13B

Column: NIHMS2113445-supplement-9.xlsx-Table_S13_Aging-Unnamed_41
Genes (94): CD8A, GRIK5, BAMBI, OSCAR, PFKM, RAB12, HNRNPA1L2, VDR, FCRL2, ANKRD50, GPR82, EPAS1, RCBTB2, TMEM8B, LYPD6B, TRIM16, IGFBP2, INF2, CELSR2, PRKCA, KLF15, PLEKHG4, GRM6, AGAP4, CCNA1, CRISPLD2, IL15, LIN37, CLEC4D, GOLGA8R, SLC8B1, BCAS3, PGS1, DPP6, AKTIP, TRMT2B, GZMB, ERCC5, GAD1, MAP2K5, FAM53A, NR1D2, PTPRN2, P2RY14, PIK3C2B, ITPKB, SIRPB1, SSPN, PTPRM, MYL4, PHF21A, SLA2, ZNF883, SAC3D1, UGT2B11, NUDT9, CPEB4, FIGN, ANKHD1, TCEAL2, IGIP, TMEM176A, SLC9A9, PRRG2, HS3ST1, CD300LB, BCO2, EDA, TREM1, MDH1B, ZNF616, ETV2, NCS1, ITGA8, TAF1C, ANO8, RBM44, H2BC3, RAB5B, SLC16A4, RAB44, PDSS2, CD40, NUDT10, MPZL2, HROB, RFC2, TARBP2, HBG2, RAMP1, ZC3H12D, MAOA, ACTR3C, NPAT

Column: NIHMS2113445-supplement-9.xlsx-Table_S13_Aging-Unnamed_43
Genes (19): SNRNP70, SF3B2, SNRNP200, SNRPD3, PRPF31, SF3A3, SF3B3, SNRNP40, SNRPB, SNRPE, SF3B1, SNRPD2, SF3A1, PRPF8, SNRPD1, PRPF4, SF3A2, SNRPG, PRPF6

Column: NIHMS2113445-supplement-9.xlsx-Table_S13_Aging-Unnamed_44
Genes (7): RBM8A, UPF3B, UPF1, EIF4A3, UPF2, CASC3, MAGOH

Column: NIHMS2113445-supplement-9.xlsx-Table_S13_Aging-Unnamed_45
Genes (10): SRSF7, NXF1, THOC2, THOC3, THOC5, THOC6, THOC1, ALYREF, THOC7, NXT1

Column: NIHMS2113445-supplement-9.xlsx-Table_S13_Aging-Unnamed_46
Genes (47): NUP155, NUP35, NUP153, POM121, NCBP1, XPO1, NUP62, AHCTF1, THOC5, NUP205, RAE1, SEH1L, SRSF7, NUP58, NUP37, NCBP3, NDC1, NUP188, TPR, NUP88, RANBP2, NUP93, DDX39B, NUP133, RAN, NUP210, NUP160, NUP43, NUP85, NXF1, NXT1, THOC7, RANGAP1, NUP50, SEC13, THOC3, NUP54, NUP107, PHAX, NUP42, NCBP2, NUP98, THOC2, ALYREF, NUP214, THOC6, THOC1

Column: NIHMS2113445-supplement-9.xlsx-Table_S13_Aging-Unnamed_47
Genes (23): SRSF2, HNRNPM, SRSF1, HNRNPA1, HNRNPK, SRSF7, SRSF4, MBNL1, SRSF5, SRSF10, SRSF11, CELF1, SRSF8, MBNL2, SRSF6, RBFOX1, HNRNPU, HNRNPA2B1, SRSF3, CELF2, RBFOX2, HNRNPC, SRSF9

Column: NIHMS2113445-supplement-9.xlsx-Table_S13_Aging-Unnamed_48
Genes (20): RPA1, EXO1, XRCC6, RAD51, BRCA1, XRCC3, RAD54L, MRE11, RBBP8, NBN, XRCC2, ATR, XRCC5, PRKDC, RAD50, RAD52, XRCC4, LIG4, ATM, BRCA2

Column: NIHMS2113445-supplement-9.xlsx-Table_S13_Aging-Unnamed_49
Genes (9): XRCC6, POLM, NHEJ1, POLL, XRCC4, PRKDC, XRCC5, DCLRE1C, LIG4

Column: NIHMS2113445-supplement-9.xlsx-Table_S13_Aging-Unnamed_50
Genes (11): PARP2, MDC1, LIG3, TP53BP1, RNF168, PARP1, RNF8, APTX, PNKP, H2AX, XRCC1

Column: NIHMS2113445-supplement-9.xlsx-Table_S13_Aging-Unnamed_51
Genes (7): DUT, RRM2B, NUDT9, NUDT1, NUDT18, NUDT5, NUDT15

Column: NIHMS2113445-supplement-10.xlsx-Table_S14_Cell_Type_Signatures-Table_S14_Cell_type_specific_gene_expression_signatures
Genes (96): SHISA7, TMCC2, SELENBP1, CCNDBP1, SLC22A16, GYPB, GYPA, MOB1B, CPEB4, HBG2, RELN, TFRC, ADD2, EPB41, SLC25A21, HBD, EPB42, RHCE, TMOD1, SLC25A37, CLCN3, GLRX5, CDC27, TFDP1, ALAD, CR1L, CA1, CA3, ACSL6, ACKR1, FBXO9, AQP1, TAL1, ABCB10, MARK3, FECH, HBM, KAT2B, STOM, PAQR9, HBB, SLFN14, SNCA, TSPAN5, ERMAP, HBA2, MXI1, FAXDC2, TLN2, KEL, BPGM, ARHGEF37, SLC4A1, SPTA1, RHAG, ART4, TUBB1, TLCD4, ANK1, HEMGN, ATP1B2, SLC6A8, WNK1, CTSE, XK, CA2, UROS, IFIT1B, RFESD, DNAJA4, SOX6, SEC14L3, TRIM10, HECTD4, MIMS2, TRAK2, GCLC, ALAS2, AHSP, NCEH1, HEPACAM2, FHDC1, HBA1, GCLM, SPTB, CISD2, STRADB, CPOX, SLC14A1, XPO7, RNF182, SLC2A1, TNS1, MKRN1, EIF2AK1, YOD1

Column: NIHMS2113445-supplement-10.xlsx-Table_S14_Cell_Type_Signatures-Unnamed_1
Genes (48): LAT, TUBA4A, CLEC1B, PDE5A, DMTN, PPBP, THBS1, RRM2, SPX, ESAM, LY6G6F-LY6G6D, CAMK1, CDC20, TUBB1, ITGB3, HMMR, ITGA2B, KAZN, CD36, LGALSL, KALRN, PF4, NEXN, TMSB15A, TTK, LTBP1, GP1BA, TREML1, UBE2C, GP6, RAB6B, LCN2, GP9, HPSE, CMTM5, NRGN, RBPMS2, SELP, FCGR2A, ARHGAP6, CCL5, MYL9, GNG11, PROS1, MYLK, CCND1, CKAP2L, F13A1

Column: NIHMS2113445-supplement-10.xlsx-Table_S14_Cell_Type_Signatures-Unnamed_2
Genes (124): KLRG1, LAIR2, FRMD8, TBX21, ACAP1, MAGEA11, PCDHA5, CD4, CCR6, PLCH2, CCL5, CD8A, GZMH, ICA1, CD40LG, SSX1, TNFRSF11A, CXCR3, PMCH, CD70, DUSP2, CCR8, PDCD1, BRSK2, GNLY, NTN3, GYPE, TNFRSF4, SELE, CD8B, GZMB, SIRPG, ZBTB7B, CD5, CD2, EFNA5, NCOR2, CHI3L2, LILRA4, ZBTB10, IL7R, CTLA4, IL2, GPR19, CMKLR2, TNFRSF18, RYR1, CD3E, SELL, LAT, ZNF442, CST7, GPR171, GZMK, LAG3, IL10, CD7, IL2RA, GZMA, CXCR5, BCL6B, EOMES, KIRREL1, CDH12, CCR5, EBI3, PRF1, SMAD2, CCR9, NPAS1, BMI1, SLC7A10, CCR7, FOXP3, FOXO1, SMAD4, SPOCK2, TSHR, IL21, CCR4, PTPRCAP, IL4, TARP, SKAP1, ZAP70, CCR10, PTPRG, CD96, CXCL13, IL15RA, SEC31B, HAVCR2, SIT1, FZD3, HIC1, TRIB2, MBL2, CD160, TYR, PASK, COLQ, CRISP3, TGFB1, ICOS, BCL6, IL17A, LCK, SELP, LTB, SMAD3, BARX2, CCR2, CD3D, CA8, ST8SIA1, SH2D1A, RADX, IFNG, DGKA, CEMP1, CD44, MBD2, CLEC2D, MAP4K1

Column: NIHMS2113445-supplement-10.xlsx-Table_S14_Cell_Type_Signatures-Unnamed_3
Genes (83): CD19, POU2AF1, ANGPT4, SLC12A1, FCMR, STAP1, FCRL2, ABCB4, KCNG2, AMPD1, CD72, RALGPS2, PNOC, CR2, MROH7, MANEA, PDK1, GNG7, CD79B, MAST1, IFNA10, GPR25, HHEX, IL7, TRAF4, NPIPB15, CD27, BEND5, BLK, VPREB3, CD79A, GPR18, H2AC8, ADAM28, TMEM156, MICAL3, AIM2, MEP1A, HLA-DOB, MAN1A1, JCHAIN, CCR10, PAX7, RASGRP3, TNFRSF13B, MZB1, SIK1, KCNA3, RASGRP2, DENND5B, ABCB9, TNFRSF17, LHCGR, BANK1, TCL1A, TGM5, EAF2, BACH2, SPAG4, TOP6BL, IL4R, LY86, UGT2B17, NMBR, CD37, CD22, CD69, ST6GALNAC4, UGT1A8, SPIB, BCL7A, MS4A1, REN, CD38, NIPSNAP3B, FCGR2B, RUBCNL, SP140, FRK, BRAF, ZNF286A, P2RX5, PSG2

Column: NIHMS2113445-supplement-10.xlsx-Table_S14_Cell_Type_Signatures-Unnamed_4
Genes (48): TBX21, FASLG, ZBP1, PLEKHF1, GZMM, PRF1, GNLY, CDK6, NCR3, PRR5L, LTA, ZNF135, IL18RAP, GZMA, NKG7, TXK, TNFSF14, KLRB1, KLRD1, TTC38, APOBEC3G, KIR2DL1, PTGER2, KLRK1, CCL4, KLRC3, CTSW, KLRF1, GZMB, FCGR3A, PTGDR, CCL5, CD300A, S1PR5, DEFA4, CCND2, KIR2DS4, KIR3DL2, IL12RB2, CDHR1, KIR2DL4, IL2RB, TEP1, GZMH, NAALADL1, PVRIG, CAMP, CD247

Column: NIHMS2113445-supplement-10.xlsx-Table_S14_Cell_Type_Signatures-Unnamed_5
Genes (19): CLEC7A, S100A12, ITGB2, S100A8, NLRP3, CCR2, CD1D, UPK3A, CD33, CD14, FCN1, ASGR1, ASGR2, S100A6, VNN1, FCGR3A, HPSE, LGALS1, CFP

Column: NIHMS2113445-supplement-10.xlsx-Table_S14_Cell_Type_Signatures-Unnamed_6
Genes (44): FCER2, MSC, RSAD2, CHST7, RNASE6, SLCO5A1, CCL17, DHRS11, TMEM255A, MMP12, KYNU, CD86, ETV3, ACP5, FPR3, SLAMF8, ALOX15, LAMP3, CD1E, CLIC2, ARHGAP22, GASK1B, C1orf54, IDO1, FZD2, EGR2, BIRC3, HLA-DQA1, FLVCR2, SCN9A, CD80, DHX58, CCL22, CLEC10A, HTR2B, MAP3K13, CD1C, CD1B, GSTT1, CD1A, PDCD1LG2, IL12B, PPFIBP1, TREM2

Column: NIHMS2113445-supplement-10.xlsx-Table_S14_Cell_Type_Signatures-Unnamed_7
Genes (43): MS4A2, ATP8B4, IL1B, P2RX1, NTRK1, CCL7, TEC, ELANE, IL18R1, FAM124B, CXCL3, IL33R, HPGDS, ADAMTS3, FCER1A, ADRB2, IL1A, BPI, AZU1, CCL20, FAM174B, BMP2K, TPSAB1, HDC, NOX3, CMA1, CEACAM8, PAQR5, CSF2, SLC12A8, IL5, CCL1, PRG2, CTSG, MYB, RGS13, CPA3, GFI1, STXBP6, HOXA1, MS4A3, RAB27B, LTC4S

Column: NIHMS2113445-supplement-10.xlsx-Table_S14_Cell_Type_Signatures-Unnamed_8
Genes (36): EPN2, GIPR, P2RY2, PKD2L2, OSM, BCL2A1, GPR65, SAMSN1, FOSB, PDE6C, IRAG2, RNASE2, ADGRG3, ADGRE3, IL5RA, CD244, SMPD3, ADGRE1, RRP12, ST3GAL6, GPR183, CCR3, NCF2, NR4A3, P2RY10, ZNF222, DACH1, SMPDL3B, ZNF165, DEPDC5, CLC, C3AR1, TRPM6, P2RY14, DAPK2, RGS1

Column: NIHMS2113445-supplement-10.xlsx-Table_S14_Cell_Type_Signatures-Unnamed_9
Genes (46): INKA2, NFE2, TLR2, APOBEC3A, MEFV, TREML2, CSF3R, MAK, PGLYRP1, FPR1, MNDA, STEAP4, MXD1, CDA, MGAM, QPCT, BTNL8, BST1, HAL, LST1, CREB5, FCGR3B, LILRA2, FPR2, HSPA6, PADI4, CXCR2, TREM1, CEACAM3, C5AR1, CHST15, FFAR2, C5AR2, CXCR1, MMP25, ALOX5, TNFRSF10C, DPEP2, VNN2, SELL, P2RY13, RIPOR2, PLEKHG3, ADGRE2, REPS2, AQP9
